Source: Rummagene, which extracts columns of genes from supplementary tables. Genes are given as human symbols even where the study used another organism, and not in the table's order.

Genes (429): ACAD8, ACTC1, ADAMTS1, ADAT2, ADAT3, AGPAT4, AHNAK, AHSG, ALB, ALCAM, ALG1, ALG8, AMFR, ANKLE2, ANKRD12, ANXA11, ARAF, ARF1, ARHGAP40, ARPP19, ATG2B, ATP1A1, ATP5F1D, ATR, B2M, B3GALT6, BANP, BASP1, BBS1, BCL7A, BCLAF1, BECN1, BLOC1S4, BLOC1S6, BOP1, BORCS6, BPGM, BRD2, BRD3, BRI3BP, C1orf167, CALR, CAPRIN1, CBX1, CBX3, CCDC50, CCDC86, CCNB1, CD47, CDCA2, CDCA5, CDK2AP1, CDS2, CDV3, CEP192, CERS1, CERS6, CFAP20, CGN, CHCHD10, CHCHD3, CHLSN, CLSPN, CNOT6L, CNTN1, COA6, COMMD4, COMTD1, COX16, COX17, CPTP, CRELD2, CRIPT, CSNK1D, CTU1, CWC15, CYB5B, CYBA, DCAF12, DCP1B, DDX28, DKC1, DNAJB11, DNAJB12, DNAJC1, DNAJC6, DNASE2B, DPH1, DR1, DTNBP1, DYNLL2, EARS2, EBNA1BP2, ECE1, ECT2, EEF1A1, EIF1B, EIF3F, EIF4EBP2, ELOVL1, EMC7, EMG1, ERH, ERLEC1, EWSR1, F5, FAM111B, FAR1, FARS2, FGF2, FKBP2, FLYWCH1, FN1, FOXP1, FSAF1, FUNDC1, FUS, FXN, GCC1, GFM2, GGA1, GNAZ, GNG2, GNPDA2, GOLIM4, GPR50, GXYLT1, H1-3, H1-4, H2AC21, H2AJ, H2AX, H2AZ2, H2BC12, H2BC26, H2BC5, H3-4, H3C15, H4C1, HACD2, HECTD4, HERC4, HGS, HIF1AN, HLA-B, HMCES, HMGA2, HMGB1, HMGB2, HMGN1, HMGN2, HMGN3, HNRNPAB, HNRNPL, HOMER3, HSP90B1, HSPA5, HSPG2, IBA57, ID4, IKBKG, INIP, INPP5K, INSR, ITIH3, JAG2, JUN, JUNB, KANK2, KATNAL1, KCMF1, KDM4A, KHNYN, KIF1C, KLF16, KNSTRN, KRI1, KRT9, KTI12, LAGE3, LAMB2, LAMC1, LRRC1, LRRC59, LSM2, LTF, MAD2L2, MAGI3, MANF, MAP2K6, MAPK12, MAU2, MAX, MBD2, MBTPS2, MCFD2, MCL1, MED19, MED28, MED4, MED7, MESD, MGST3, MIF, MMGT1, MORC4, MRTFB, MRTO4, MT1X, MTM1, MYO1E, MZT1, NDRG1, NDUFB6, NECTIN2, NEDD8, NFKB2, NFXL1, NFYB, NGEF, NIP7, NLRX1, NMNAT1, NMT1, NOL7, NOLC1, NRBF2, NSA2, NT5DC3, NUDT22, NUSAP1, OCIAD2, ORC1, OTULIN, P4HB, PABPC4, PAG1, PAPOLG, PAXIP1, PCBP1, PCBP2, PCGF5, PDF, PDIA4, PDIA6, PDP1, PKN3, PLK1, PLP2, PMAIP1, PMS1, PNPLA7, POLR1G, POLR2J, POLR2J3, POLR3G, POTEJ, PPCDC, PPP1R11, PPP1R3F, PPP2R5A, PPP2R5C, PPWD1, PRELID1, PRIM2, PRKACA, PROCR, PRSS1, PTTG1IP, PURB, QPRT, RAB1A, RAB22A, RAB32, RAB34, RAB35, RABAC1, RABGGTB, RABL3, RACGAP1, RALGAPA2, RALY, RBFOX1, RC3H1, RDH10, REEP5, REXO4, RFLNB, RHOB, RIOK2, RIPOR1, RMC1, RNF126, RNF169, RNF25, ROMO1, RP2, RPL11, RPL19, RPL22L1, RPL23A, RPL29, RPL31, RPL34, RPL35, RPL35A, RPL36, RPL36A, RPL7L1, RPP25L, RPS23, RRM2, RRP1, RTN4, S100A10, SAFB, SAFB2, SALL3, SCD, SDF2L1, SDSL, SEC61A1, SENP1, SGTB, SIX1, SLC11A2, SLC18B1, SLC1A3, SLC25A46, SLC2A3, SLC2A8, SLC35B1, SLC35F6, SLC38A1, SLC38A2, SLC39A3, SLC39A7, SLC44A1, SLC6A15, SLC7A5, SMARCB1, SMIM7, SNAP47, SNAPIN, SNCG, SNRNP35, SNRPN, SNU13, SNX14, SRSF7, STARD10, STON2, STX17, STX18, STX3, SUPT4H1, SURF4, SYNE1, TACC3, TADA3, TAF5L, TCOF1, TEAD1, TIMM10, TIMMDC1, TJP1, TMED1, TMED2, TMED9, TMEM205, TMEM33, TMEM41A, TMEM41B, TMEM87A, TMOD2, TNC, TNRC6B, TOLLIP, TOP2A, TP53RK, TPT1, TRAPPC13, TRIM11, TRIM21, TRIM3, TRIOBP, TRIR, TRMT61A, TSC22D4, TSPAN6, TTC3, TTC39C, TUBB2B, TXNDC15, U2SURP, UBE2D2, UBTD1, USE1, USF2, USP42, UTP11, UTP15, VAPA, VAPB, VPS13A, VPS13D, VTN, WAC, WDR12, WDR74, WIPI2, WRAP73, XPNPEP3, YBX1, YTHDF1, YTHDF2, ZBTB11, ZBTB7A, ZC3H4, ZIC5, ZMIZ1, ZMYND8, ZNF384, ZNF574, ZNF622, ZNF718, ZPR1, ZRANB2, ZYX
Column: JVI.00308-19-sd002.xlsx-Regulated_proteins-Unnamed_2
Caption: Supplemental file 3

Paper: PMC6498065
